Gene lists read by software from the paper's tables and supplementary files (Rummagene). Names were converted to human gene symbols, whatever the organism studied; row order is not kept.

Genes (1955): AAGAB, ABCA13, ABCB6, ABCB8, ABCC1, ABCD4, ABHD11, ABHD12, ABHD14B, ABHD16A, ABHD18, ABITRAM, ABTB3, ACAD10, ACAD8, ACADL, ACADVL, ACBD4, ACCS, ACIN1, ACOT11, ACP6, ACSF2, ACVR1, ACYP1, ADAT2, ADCY9, ADGRA3, ADGRF1, ADGRG1, ADGRL2, ADM2, ADPRM, AFAP1L2, AFDN, AFF1, AGA, AGAP6, AGAP9, AGRN, AHCY, AHCYL2, AK2, AKAP8L, AKR1A1, AKT2, ALDH18A1, ALDH9A1, ALG12, ALG5, ALS2CL, AMIGO3, ANKHD1, ANKRA2, ANKRD13A, ANKRD18A, ANKRD49, ANKS6, ANO10, ANXA3, ANXA9, AP1M2, AP1S3, AP3B1, AP5S1, APBA3, APBB2, APBB3, APEH, APH1A, APLP2, APMAP, ARAP2, AREL1, ARFGAP3, ARFGEF1, ARFGEF2, ARFIP2, ARG2, ARHGAP24, ARHGAP29, ARHGAP31, ARHGAP8, ARHGEF19, ARHGEF28, ARHGEF35, ARHGEF5, ARID1A, ARID1B, ARID4B, ARL13B, ARL17A, ARL4D, ARMC5, ARMC6, ARRDC1, ARRDC3, ARSA, ASAH1, ASCC2, ASPSCR1, ASTE1, ASXL1, ASXL3, ATAD2B, ATAD3B, ATAD3C, ATF1, ATF6B, ATG14, ATG16L1, ATN1, ATOH8, ATOX1, ATP11A, ATP13A1, ATP13A3, ATP13A4, ATP1A1, ATP6V0E1, ATP8A1, ATRAID, ATXN7L2, AUP1, AVIL, AXIN2, B3GNT9, B4GALT1, B4GALT3, B4GALT7, B9D1, BAHD1, BAZ2B, BBIP1, BBOF1, BBS1, BBS12, BBS4, BBS5, BBS9, BCAM, BCAP29, BCL2, BCL2L11, BCS1L, BDH2, BDP1, BEND7, BET1L, BFSP1, BHLHE41, BMAL1, BMF, BMP2, BMP7, BMP8A, BOD1, BORCS7, BPIFA2, BRCA1, BRD2, BRD8, BRPF1, BSPRY, BTBD19, BTBD7, C10orf143, C10orf95, C11orf52, C14orf93, C15orf40, C16orf46, C16orf89, C1orf174, C1orf210, C20orf96, C2CD3, C2orf15, C2orf68, C5orf63, CA13, CAAP1, CABIN1, CACFD1, CACNA1I, CALCA, CALR, CANX, CAPG, CAPN1, CAPN7, CARF, CASP9, CAT, CATIP, CAV2, CBFA2T2, CBR4, CC2D1B, CCAR1, CCDC122, CCDC146, CCDC148, CCDC154, CCDC159, CCDC170, CCDC174, CCDC191, CCDC24, CCDC28A, CCDC30, CCDC57, CCDC61, CCDC66, CCDC71, CCDC9B, CCL21, CCNC, CCNL2, CCNO, CD164, CD2BP2, CDADC1, CDC27, CDC50B, CDH1, CDK10, CDK13, CDK2AP2, CDK3, CDK5RAP1, CDK5RAP3, CDKAL1, CDKL1, CDKL2, CDON, CDPF1, CDR2, CDRT4, CDS1, CELF6, CELSR1, CENATAC, CENPC, CEP128, CEP162, CEP20, CEP290, CEP43, CEP70, CEP83, CEP95, CERS4, CERT1, CFAP119, CFAP251, CFAP298, CFAP410, CFAP69, CFAP70, CFAP91, CFAP96, CGGBP1, CGNL1, CHCHD5, CHD2, CHD4, CHD6, CHKA, CHKB, CHRFAM7A, CHRNA7, CHST14, CHST15, CHTF8, CHTOP, CIAO2A, CIRBP, CISH, CLASRP, CLBA1, CLCN7, CLCNKA, CLDN3, CLDN8, CLHC1, CLIC3, CLINT1, CLIP4, CLK1, CLK2, CLK3, CLN3, CLN5, CLPTM1L, CLUL1, CMTM4, CMTM8, CMTR2, CNDP2, CNKSR1, CNOT3, CNPY2, CNTN5, CNTN6, COASY, COG4, COG5, COG7, COL23A1, COL4A3, COL4A4, COMMD10, COMMD7, COPZ1, COQ4, COQ8B, CORO1B, CORO6, CPAMD8, CPAP, CPLANE1, CPLANE2, CPNE1, CPNE3, CPQ, CPSF7, CPVL, CRABP1, CREB3L2, CREBZF, CRELD1, CRELD2, CROT, CRYBB2, CRYBB3, CRYBG3, CRYGN, CSGALNACT1, CSNK1D, CTBP2, CTDSP1, CTNND1, CTSB, CUBN, CUL7, CUL9, CUTA, CYB561, CYB561D2, CYB5D1, CYBRD1, CYGB, CYP20A1, CYP27B1, CYTH2, CYTH3, D2HGDH, DAD1, DALRD3, DAP, DAPK2, DCAF17, DCAF4, DCAF5, DCAF8, DCDC2, DCPH1, DCTD, DDIT3, DDR1, DDX17, DDX31, DDX39B, DDX47, DDX5, DDX56, DEFB131A, DEK, DEPTOR, DERA, DERL2, DGKI, DHRS12, DHRS3, DHRS7B, DHX16, DIDO1, DIO1, DIO2, DIS3L2, DLG5, DMAP1, DMRT3, DMTF1, DNAAF11, DNAAF4, DNAH6, DNAJB11, DNAJC1, DNAJC16, DNAJC17, DNAJC22, DNAJC28, DNAJC3, DNALI1, DNASE2, DOCK3, DOCK5, DOCK6, DPH6, DPH7, DPM2, DPM3, DPP7, DPY19L2, DPY30, DRC11, DRC3, DRC4, DRC8, DRG2, DUOX1, DUOX2, DUOXA1, DUOXA2, DUS3L, DUT, DYNC2I2, DYRK1A, DZANK1, E2F5, E4F1, EBAG9, EBF4, ECHDC2, ECI1, ECSCR, EDARADD, EDF1, EDN3, EEF1AKMT3, EFCAB13, EFHC1, EFNA1, EHD4, EIF2B2, ELAC1, ELK3, ELMO3, EMB, EMC10, EMCN, EML6, ENKD1, ENOSF1, ENPP1, ENPP5, ENTREP1, EPB41L4A, EPB41L4B, EPB41L5, EPCAM, EPG5, EPHA3, EPHB2, EPM2AIP1, EPOR, EPS8L2, ERBB2, ERCC8, ERGIC3, ERICH1, ERLIN2, ERMAP, ERMP1, ERP29, ERP44, ESAM, ESRP2, ESYT3, EXD3, EXOC6, EXOC7, EYA2, EYA3, F11R, F2RL3, FAAH, FAAP100, FAAP20, FAHD2A, FAM111A, FAM120AOS, FAM13A, FAM167A, FAM167B, FAM174B, FAM185A, FAM3C, FAM47E, FAM76A, FAM76B, FARP1, FARS2, FASTK, FBF1, FBLN7, FBN3, FBXL8, FBXO34, FBXO4, FBXO7, FBXW8, FBXW9, FCF1, FCHO2, FCSK, FGFRL1, FHDC1, FHIP1B, FHIP2B, FHIT, FKBP2, FKBPL, FLAD1, FLT1, FLT4, FNBP1L, FNBP4, FNDC1, FNDC3A, FOCAD, FOLR1, FOXE1, FOXO6, FOXP4, FPGT, FRAS1, FREM2, FRMD4B, FSCN2, FTCDNL1, FUBP1, FUBP3, FUCA1, FURIN, FZD1, FZD5, FZD6, FZD8, G6PC3, GABPA, GAL3ST3, GALNS, GALNT18, GALNT3, GALT, GANAB, GAPVD1, GATAD1, GBF1, GCFC2, GCLM, GCN1, GCNT1, GDAP2, GFRA2, GFRA4, GGA2, GGT5, GHDC, GIGYF1, GLB1, GLB1L2, GLCCI1, GLIS3, GLT8D1, GLT8D2, GMEB2, GMPPA, GMPPB, GMPR2, GNA14, GNAS, GOLGA2, GOLGA8A, GOLGA8B, GOLGA8H, GOLGA8K, GOLGA8M, GOLGA8N, GOLGA8O, GOLGA8Q, GOLGA8R, GOLGA8T, GOLGB1, GON4L, GORASP1, GP5, GPAA1, GPAT3, GPATCH2, GPBP1L1, GPR107, GPR108, GPR142, GPR4, GPRC5A, GPRC5C, GPX3, GPX7, GRAMD2A, GRAMD2B, GREB1L, GRID1, GRIP1, GRK1, GSAP, GSDMD, GSE1, GSTK1, GSTO2, GSTP1, GTF2H2C, GTF2H4, GTF2IRD1, GTF2IRD2, GTF2IRD2B, GTF3C1, GTF3C2, GTPBP2, GUSB, GXYLT1, H4C11, HACL2, HCRTR1, HDAC1, HEBP1, HEG1, HELQ, HELZ, HEMK1, HEMK2, HERPUD1, HES1, HEXA, HEXD, HGD, HHAT, HHEX, HHIPL2, HIRA, HMGN1, HMGN2, HMGXB3, HNRNPA3, HNRNPH1, HNRNPH3, HNRNPL, HOOK2, HOOK3, HP1BP3, HRNR, HSBP1, HSD17B3, HSD17B4, HSD17B8, HSDL1, HSP90B1, HSPA5, HSPBAP1, HYOU1, ICE2, ID1, ID3, ID4, IDO2, IFT140, IFT172, IFT25, IFT43, IFT70B, IFT74, IFT80, IFT81, IFT88, IFTAP, IGDCC4, IGF1R, IGFBPL1, IGFN1, IKBKB, IL11RA, IL15, IL36R, ILDR1, ILF3, ILKAP, IMMP2L, IMPA1, ING3, ING4, ING5, INO80B, INO80D, INO80E, INPP5J, INPP5K, INPPL1, INTS10, INTS12, INTS14, INTS8, INTS9, IPCEF1, IQCC, IQCH, IQCK, IRAK1BP1, IRAK4, IRF3, IRS1, ISCA2, ISM1, ITFG2, ITGA3, ITGA9, ITGB3, ITPA, ITPR3, ITSN2, IVD, IYD, JADE1, JMJD8, JTB, KANSL1L, KANSL3, KATNAL2, KATNIP, KCNC3, KCNIP3, KCNJ15, KCNJ16, KCNQ1, KDELR1, KDF1, KDM1B, KDM4B, KDM4E, KDR, KHDRBS2, KIAA0319L, KIAA0753, KIAA1217, KIF12, KIF22, KIF27, KIFC3, KIN, KLHDC2, KLHL14, KLHL36, KLHL8, KLRG2, KMT2B, KMT2D, KMT5A, KMT5B, KNSTRN, KRABD5, KRIT1, KRT18, KRT7, KRTCAP2, KSR1, L3MBTL4, LAMTOR1, LARGE2, LARP1, LARP4B, LAYN, LCAT, LCLAT1, LCN12, LEMD2, LENEP, LENG8, LETMD1, LGMN, LHX4, LIFR, LIG1, LIMD1, LIMK2, LINS1, LIPG, LIPI, LIPT1, LMAN2, LMAN2L, LMF1, LMF2, LMLN, LMNTD2, LNX1, LONP2, LPCAT2, LPGAT1, LPIN3, LRAT, LRCH4, LRIG2, LRIG3, LRP1B, LRP2, LRP6, LRP8, LRRC1, LRRC14, LRRC37A3, LRRC41, LRRC42, LRRC69, LRRC70, LRRC75B, LSM14A, LSM8, LUC7L, LUC7L2, LURAP1, LZTFL1, MAEA, MAGI1, MAGI3, MAGOH, MAL2, MAN1C1, MAN2B2, MAN2C1, MANF, MAP3K1, MAP3K2, MAPK15, MAPK8, MARCHF5, MARCHF9, MARVELD2, MAT2A, MAT2B, MATN2, MBD1, MBD2, MBD6, MBIP, MBTPS1, MC1R, MCCC2, MCIDAS, MCM9, MCRS1, MDC1, MDH1B, MDM4, MED23, MEGF9, MEI4, MEN1, MEPCE, MESD, MET, METTL1, METTL17, METTL23, METTL25, METTL25B, METTL3, METTL4, MGAT1, MGAT4C, MIEF2, MIGA2, MINDY1, MIS12, MISO1, MITD1, MLEC, MLH3, MLLT3, MMP15, MMRN1, MNMIP1, MOGS, MOK, MORN1, MPPE1, MPPED2, MRI1, MRNIP, MROH1, MROH2A, MROH7, MRPL40, MRPL43, MRPL9, MRPS25, MRPS31, MRPS6, MRRF, MSANTD2, MT1F, MT1G, MTA1, MTARC2, MTCH1, MTERF2, MTERF4, MTG1, MTHFD2L, MTHFR, MTHFSD, MTR, MUC15, MUTYH, MVB12A, MYCN, MYL12B, MYLIP, MYO15B, MYO5B, MYO5C, MYSM1, MZF1, N4BP2, N4BP2L2, NAA40, NAGLU, NAT9, NBPF20, NCSTN, NDOR1, NDUFAF6, NDUFB2, NDUFC2, NECTIN2, NEK11, NEK8, NELFCD, NEMP2, NEU1, NFAT5, NFRKB, NFYA, NFYC, NHLRC3, NHSL3, NICN1, NID2, NINL, NIPBL, NIT1, NIT2, NKTR, NKX2-1, NME7, NMRK1, NOC3L, NOD1, NOXA1, NPC2, NPHP1, NPHP3, NPHP4, NPIPB11, NPIPB13, NPIPB4, NPIPB5, NPNT, NR2C1, NR2C2, NR3C2, NR6A1, NRDE2, NRG1, NRL, NSUN6, NSUN7, NT5C, NT5C2, NT5C3B, NUAK2, NUDT22, NUDT6, NUGGC, NUP160, NUP43, NUP88, NUP93, NUPR1, NUS1, NXF1, OBSL1, OCA2, OCEL1, OCIAD2, OCLN, ODF2L, ODR4, OGDHL, OGFOD2, OGFOD3, OLFML2A, OR10AD1, OR11L1, OR2A1, OR2A14, OR2A2, OR2A25, OR2A42, OR2A5, OR2A7, OR2T33, OR2T8, OR2V1, OR2W3, OR4D6, ORC2, OSBPL3, OSGEP, OTOS, OVOL2, OXSM, P3H4, PABPC1L, PABPC4L, PABPN1, PAK4, PALM3, PALS1, PAN2, PAN3, PAPOLG, PARD6B, PARD6G, PARM1, PARN, PARP11, PARP3, PARP6, PARP8, PATZ1, PAWR, PAX1, PAX8, PAXBP1, PBX2, PBX4, PCBD2, PCBP2, PCDH12, PCED1A, PCGF1, PCGF3, PCNX3, PCSK2, PDCD4, PDE7A, PDE8B, PDIA3, PDIA4, PDIA5, PDIA6, PDIK1L, PDP2, PEF1, PEX1, PEX13, PFKFB2, PGAP2, PGAP3, PGBD2, PGF, PHACTR2, PHC1, PHF1, PHF11, PHF12, PHF20L1, PHYHD1, PHYKPL, PI4K2B, PI4KB, PIBF1, PIDD1, PIGB, PIGG, PIGH, PIGL, PIGO, PIGQ, PIH1D1, PIK3C2A, PIK3CB, PIK3R4, PILRB, PKHD1L1, PKNOX1, PLA2G6, PLA2G7, PLA2R1, PLCE1, PLCG1, PLEK2, PLEKHD1, PLEKHG4B, PLEKHH1, PLEKHJ1, PLEKHM3, PLPP3, PLVAP, PLXNB1, PLXNB2, PMF1, PNISR, PNKP, PNN, PNPLA7, PNRC2, PODXL, POFUT2, POGZ, POLD1, POLG2, POLI, POLL, POLM, POLR1C, POLR2H, POLR3E, POMGNT1, POMT2, POP5, POR, POU2AF3, POU5F1B, PPARD, PPARGC1A, PPFIBP1, PPFIBP2, PPIB, PPIC, PPIH, PPIL2, PPIL4, PPOX, PPP1R10, PPP1R13B, PPP1R14C, PPP1R16A, PPP1R21, PPP6R3, PRDM16, PRDM5, PRDX1, PRDX5, PREX2, PRKCD, PRKCH, PRKCI, PRKCSH, PRKD2, PRMT3, PRMT9, PROSER3, PROX1, PROX2, PRP4K, PRPF3, PRPF40B, PRPSAP1, PRR15L, PRRG2, PRSS16, PRTG, PRUNE1, PSD4, PSMG4, PTBP1, PTCHD4, PTPN21, PTPN23, PTPN9, PTPRJ, PTPRM, PTPRQ, PUS10, PXK, PYGO2, QNG1, QPCTL, QRICH2, QTRT1, QTRT2, RAB11B, RAB17, RAB19, RAB29, RAB2B, RAB36, RAB43, RABL2B, RAD52, RAD9A, RAG1, RAG2, RAI1, RALGAPA2, RALY, RAMP3, RANBP17, RAP1GAP, RAPGEF3, RAPH1, RASAL1, RASEF, RASSF4, RASSF9, RBBP8NL, RBBP9, RBL2, RBM12B, RBM17, RBM19, RBM23, RBM25, RBM39, RBM45, RBM47, RBM5, RBM6, RBMS2, RBMS3, RCBTB1, RCBTB2, RCHY1, RCOR3, RECQL5, REEP5, RFFL, RFTN1, RFX1, RFXANK, RGL2, RGL3, RGS16, RHOF, RHOT2, RHPN1, RIC3, RILP, RILPL2, RING1, RIOX2, RIPK3, RMND1, RMP64, RNASEL, RNF121, RNF144B, RNF170, RNF180, RNF185, RNF213, RNF214, RNF31, RNF40, RNPC3, RNPEP, RPH3AL, RPN1, RPN2, RPP25, RRBP1, RREB1, RRM2B, RSBN1L, RSPH3, RSRC2, RSRP1, RTN4RL2, RUSF1, RWDD3, RXRB, S100A13, S100A5, SACK1F, SACK1H, SACM1L, SALL1, SALL4, SAMD13, SARS2, SASH1, SBF1, SCAMP4, SCARA3, SCARF1, SCFD1, SCGB2B2, SCNN1A, SCPEP1, SCRN2, SCUBE3, SCYL3, SDC2, SDCCAG8, SDF2, SDF2L1, SDR39U1, SDSL, SEC24C, SEC63, SECISBP2, SELENOF, SELENON, SELENOV, SEMA3D, SEMA4A, SENP6, SEPHS1, SEPSECS, SETD2, SETD4, SETD5, SETD6, SETDB1, SETDB2, SETX, SFXN2, SFXN4, SGPL1, SGSH, SGSM3, SH2B1, SH2D3A, SH2D6, SH3BGRL2, SH3RF1, SHANK2, SHC2, SHE, SHISA2, SHLD2, SHPRH, SIAE, SIL1, SIN3A, SIPA1L3, SIX5, SKIC2, SKIC8, SKIDA1, SKIL, SLC10A7, SLC11A2, SLC12A4, SLC12A8, SLC16A11, SLC16A5, SLC17A5, SLC1A1, SLC20A2, SLC24A1, SLC25A15, SLC25A29, SLC25A38, SLC25A42, SLC25A45, SLC26A11, SLC26A4, SLC26A5, SLC26A7, SLC2A10, SLC30A2, SLC30A5, SLC30A7, SLC33A1, SLC33A2, SLC35B1, SLC35B3, SLC35D2, SLC35H1, SLC38A10, SLC38A12, SLC39A10, SLC39A11, SLC39A7, SLC43A3, SLC49A3, SLC4A11, SLC4A5, SLC5A4, SLC5A8, SLC66A2, SLC75A1, SLC9A8, SLCO2A1, SLFN11, SLTM, SLX1A, SLX4IP, SMAD2, SMAD3, SMAD4, SMAD6, SMAD9, SMARCC2, SMARCD1, SMCO4, SMIM19, SMIM5, SMIM7, SMPD1, SMPD4, SMPDL3B, SMYD3, SNAI1, SNED1, SNRK, SNRNP35, SNRNP70, SNRPA, SNTB1, SNTB2, SNX1, SNX13, SNX14, SNX16, SNX2, SNX22, SNX4, SNX5, SON, SORD, SOX12, SP2, SP3, SP4, SPATA20, SPATA6L, SPCS2, SPEF2, SPG11, SPG21, SPG7, SPICE1, SPINT2, SPMIP8, SPRED1, SPRING1, SPSB2, SPTLC3, SRCAP, SREK1, SRP19, SRPRA, SRRM2, SRRT, SRSF1, SRSF10, SRSF11, SRSF2, SRSF4, SRSF5, SRSF6, SRSF7, SS18, SSC4D, SSU72, ST3GAL1, ST3GAL5, ST6GAL2, ST6GALNAC3, ST7, STAU1, STC1, STK16, STK33, STK36, STPG2, STX12, STX17, STX5, SUCNR1, SUDS3, SUGP2, SULT1A2, SULT1A4, SULT1C2, SUMF1, SUMF2, SUPT7L, SWSAP1, SYK, SYMPK, SYNCRIP, SYNE2, SYNE4, SYS1, SYT14, SYTL3, SYVN1, SZT2, TAF1A, TAF1C, TAF6L, TAF8, TAPBPL, TARDBP, TASOR, TASOR2, TATDN2, TBC1D19, TBCCD1, TBCD, TBCEL, TBCK, TBL1XR1, TBX1, TBX3, TCERG1L, TCF25, TCF7L1, TCTA, TCTN1, TCTN2, TCTN3, TDRD9, TDRP, TECTB, TEKTIP1, TENM4, TENT2, TEPSIN, TEX261, TFCP2L1, TFF3, TFG, TG, TGDS, THADA, THAP6, THAP9, THBS3, THEM4, THNSL2, THOC1, TIA1, TIAL1, TIGD1, TIGD7, TIMCC, TKT, TLE6, TM2D2, TM4SF18, TM9SF1, TM9SF2, TMBIM4, TMBIM6, TMC4, TMCO1, TMCO4, TMED1, TMED10, TMED3, TMED4, TMEM107, TMEM115, TMEM123, TMEM125, TMEM129, TMEM139, TMEM147, TMEM14B, TMEM161A, TMEM161B, TMEM171, TMEM179B, TMEM18, TMEM184C, TMEM204, TMEM205, TMEM208, TMEM214, TMEM234, TMEM238, TMEM243, TMEM245, TMEM255B, TMEM259, TMEM263, TMEM267, TMEM35B, TMEM39A, TMEM39B, TMEM41B, TMEM42, TMEM50B, TMEM59, TMEM64, TMEM67, TMEM80, TMEM87A, TMEM88, TMEM8B, TMT1A, TMUB1, TMUB2, TNKS2, TOE1, TOM1L1, TOP1MT, TP53BP1, TPCN1, TPMT, TPO, TPP2, TPRA1, TRA2B, TRABD, TRAF2, TRAF4, TRAPPC10, TRAPPC3, TRAPPC6A, TRDMT1, TRIB1, TRIM26, TRIM27, TRIM45, TRIM5, TRIM52, TRIM58, TRIM68, TRIP11, TRIP4, TRIP6, TRIT1, TRMO, TRMT10B, TRMT13, TRMT2A, TRMT44, TRMT9B, TRNT1, TRPC4AP, TRPM5, TSC2, TSHR, TSNARE1, TSPAN12, TSPAN31, TSPAN4, TSPEAR, TSTD1, TSTD2, TTC12, TTC14, TTC17, TTC31, TTC34, TTC8, TTI1, TUBD1, TUBGCP2, TUBGCP6, TUT1, TVP23B, TVP23C, TXNDC11, TXNDC15, TXNL1, TYW2, U2AF1, U2AF1L4, UAP1L1, UBA5, UBA7, UBR2, UBTF, UBXN11, UBXN4, UMAD1, UNC119B, UNC50, UNC5C, UNK, UPF3A, UQCC5, USP19, USP20, USP21, USP40, USP49, USP54, UST, UTRN, UTS2R, UVSSA, VAC14, VEGFA, VEGFC, VEZT, VMAC, VPS13D, VPS16, VPS28, VPS37B, VPS39, VPS52, VPS54, VPS8, VSIG10, VSTM4, VWDE, WBP1, WBP1L, WDR11, WDR19, WDR25, WDR27, WDR59, WDR5B, WDR6, WDR72, WDR73, WDR83OS, WDR86, WDR90, WDSUB1, WFDC2, WFDC8, WNT11, WWC2, WWOX, XAB2, XPA, XRCC1, YDJC, YIPF1, YIPF2, YJU2B, YTHDC2, YTHDF1, YY1, ZBED2, ZBED3, ZBED5, ZBED6, ZBTB17, ZBTB2, ZBTB22, ZBTB25, ZBTB26, ZBTB4, ZBTB42, ZBTB48, ZBTB5, ZBTB7C, ZBTB8A, ZC3H11A, ZC3H7B, ZC3HAV1L, ZCCHC8, ZDHHC1, ZDHHC2, ZDHHC23, ZDHHC24, ZDHHC5, ZDHHC6, ZFAND1, ZFAND2B, ZFAND6, ZFP14, ZFP36L2, ZFP62, ZGLP1, ZIK1, ZKSCAN3, ZKSCAN7, ZMAT4, ZMIZ1, ZMIZ2, ZMYM1, ZMYM5, ZNF10, ZNF114, ZNF12, ZNF132, ZNF133, ZNF135, ZNF136, ZNF140, ZNF148, ZNF154, ZNF160, ZNF169, ZNF17, ZNF175, ZNF19, ZNF197, ZNF202, ZNF208, ZNF211, ZNF214, ZNF224, ZNF225, ZNF226, ZNF234, ZNF250, ZNF251, ZNF253, ZNF254, ZNF257, ZNF26, ZNF266, ZNF268, ZNF274, ZNF28, ZNF284, ZNF3, ZNF300, ZNF311, ZNF319, ZNF320, ZNF334, ZNF335, ZNF33B, ZNF345, ZNF346, ZNF354A, ZNF354B, ZNF384, ZNF396, ZNF397, ZNF414, ZNF417, ZNF418, ZNF419, ZNF429, ZNF43, ZNF431, ZNF433, ZNF439, ZNF44, ZNF45, ZNF462, ZNF468, ZNF486, ZNF496, ZNF497, ZNF502, ZNF506, ZNF507, ZNF512, ZNF512B, ZNF513, ZNF514, ZNF527, ZNF528, ZNF544, ZNF551, ZNF558, ZNF559, ZNF564, ZNF567, ZNF572, ZNF577, ZNF578, ZNF580, ZNF582, ZNF585B, ZNF587, ZNF589, ZNF594, ZNF599, ZNF605, ZNF606, ZNF608, ZNF611, ZNF618, ZNF619, ZNF625, ZNF626, ZNF627, ZNF641, ZNF66, ZNF662, ZNF671, ZNF672, ZNF678, ZNF680, ZNF682, ZNF687, ZNF691, ZNF7, ZNF701, ZNF714, ZNF717, ZNF718, ZNF736, ZNF737, ZNF740, ZNF75A, ZNF76, ZNF763, ZNF772, ZNF773, ZNF776, ZNF780A, ZNF780B, ZNF782, ZNF790, ZNF791, ZNF793, ZNF804B, ZNF808, ZNF814, ZNF827, ZNF83, ZNF837, ZNF84, ZNF844, ZNF862, ZNF875, ZNF880, ZNF90, ZNF93, ZNG1A, ZNG1B, ZNHIT1, ZNRF1, ZRANB2, ZSCAN12, ZSCAN18, ZSCAN23, ZSCAN30, ZSCAN31, ZSCAN9, ZSWIM4, ZSWIM8, ZXDC, ZYG11A
Column: 41467_2020_20087_MOESM11_ESM.xlsx-Supplementary_Data_8B-FinucaneSEG_Thyroid
Caption: S-LDSC. We determined that the non-coding annotations retained the bulk of the overall signals (**8**)  Supplementary Dataset 8

Paper: PMC7721881 (part 43 of 81)
